Source: Rummagene, which extracts columns of genes from supplementary tables. Genes are given as human symbols even where the study used another organism, and not in the table's order.

Genes (9): KCNMA1, SDHD, PIK3R2, ATP1A2, ACTG1, TSHR, IL10, CNGB1, PRKG1
Column: Supplementaryfile1.docx-4-Gene

Genes (183): CMPK1, PDZD7, CLDN11, CAVIN1, PCLAF, OR2T8, IL20RA, EEF1A1, LIMCH1, IGL, KCNMA1, TMEM132C, CPNE4, CHRNA2, SORD, PRCD, LIPM, SLC5A11, ACKR1, NFIB, PIK3R2, RP1L1, GAS2L3, DUOX2, ARHGEF5, FAM110B, KCNA5, CCIN, DDIT4L, GTSE1, TF, TMEM176A, RHCE, ACRV1, LOC102723407, RAD54L, SIK1, CELF5, CPT1B, CTSE, ITIH5, PYCARD, CDRT15, EXOC3L4, GAPDH, CFAP97D2, ANKRD53, C11orf16, RAB3IL1, CDK15, SLC16A14, PIP5KL1, RAP1GAP, RAD9B, P3H3, AURKA, NWD1, IFI27, FCGR1A, RSPH6A, SMG1, GPR83, GRIA1, NPY1R, HMGB1, CAND2, FN1, CAPN11, TNNT1, COL9A1, EPB42, SYTL5, CD300H, RBM11, TLN2, TJP1, ZNF559-ZNF177, HMGN5, CHRNA6, CNTNAP3, WDR31, FKBP6, FAM86B2, RTN4RL1, WASHC1, KCNMB1, CIC, S100A2, LRRC74A, FZD8, NRN1, DIP2C, DNAH6, GPR85, NANOS1, CATSPERD, CA14, LY6G6F, PTGR1, CLIC2, RGPD2, TGM4, SDC3, ALAS2, CDC50B, SLC14A1, EPX, CALHM6, REL, TACSTD2, KLC3, JPH4, DDX43, MAST1, SPRY2, NALCN, OR2B2, ZFP37, CELF4, MS4A4A, GYPA, BCAM, USP50, SAP18, SEC22B, AK7, SMKR1, UBE2L3, PDCD1LG2, SH2D6, SMPD4, ISG15, AMBRA1, PAGE2B, KRT18, SCRT2, RFX8, TDRD1, CSGALNACT2, SAP30, CXCL10, ASH2L, LY6E, TXNDC2, DNM1, SLC25A41, HMMR, RANBP17, OR7E24, CNGB1, CRMP1, SEC14L3, LDB3, SCIN, NLRP2B, TRIM31, PPP1R1A, SELENBP1, EGR3, GRAMD1C, PKP2, ARHGAP23, NSG1, PINLYP, FZD7, SEZ6L2, SULT1C4, RHOXF1, CTH, GREM2, MID2, SPDYE5, BMAL2, NMRK2, CRYM, TMEM176B, GLTPD2, ZP1, RGSL1, S100A3, BCL2L14, VLDLR, ADAMDEC1
Column: Supplementaryfile3.xlsx-Sheet1_Specific_DEGs_list-Specific_DEGs_of_YDBSFR

Genes (84): STAT1, ATP5PD, PSAPL1, AQR, ATE1, SAA2, VPS29, ATP5PF, PCOLCE, B3GNT2, BZW1, B2M, HNRNPH1, CASP3, CFHR3, FN1, DBH, CORO7, LPA, ABRACL, HRNR, TACC2, IGF2R, DCN, PSMB5, SBSN, PIP, F13A1, PPIF, FGA, CHI3L1, VWF, MRC1, TREM2, USP7, ITGBL1, ASAP1, HSPE1, S100A11, TFF3, RAB3GAP2, COX5B, FGG, NT5C2, P3H1, F13B, RPL12, CSRP1, DNAJB6, FGB, H3C1, MDH2, SCYL1, SDF2L1, OBSL1, ABCB9, AP3B1, SDC4, SORD, DSG1, SOD2, CAMTA1, CSRP3, C1QBP, H4C1, MMP3, DNASE1, LRRFIP1, NCKAP1, PRDX3, SFXN4, SYNE1, CLEC16A, COX5A, KRT9, COX6B1, THBS1, TMOD3, KRTAP10-11, EPDR1, NAGLU, FBXO47, IGFBP4, H2BC14
Column: Supplementaryfile3.xlsx-Sheet2_Specific_DEPs_list-Unnamed_2

Genes (188): ADGRL4, NEO1, ESAM, PSMC1, MAN2A1, GHRL, CPQ, PSMD14, HSPA9, SERPINF2, VASP, ADGRE5, CPPED1, GGT1, VNN1, APMAP, EIF1AX, CLU, RUVBL1, PSMC6, NIPSNAP2, DMKN, RAD23B, CRYZ, TMED8, COL18A1, CADM1, F12, ARPC5L, APOM, LIPC, ANO1, LRRC15, EBI3, ATP6V0D1, ARPC5, ARSG, MYH11, DDX3X, SYTL4, SPTA1, FLNB, CDHR5, VWA5A, INHBC, EXT1, KIT, BAIAP3, ACTR1A, ACTR3, ENO1, LILRA3, S100A7, ZG16, FCGR3A, YKT6, PLTP, ITGB3, FLNA, MST1, TNXB, SQOR, SHH, APOA2, FCER1G, DDOST, TMPRSS7, BKGD, CSK, APOA1, ARPC2, CMPK1, NME2, FAP, CSTA, DNAJA1, IHH, ILK, GNA13, SEC23IP, ARPC4, MYH9, TCN2, RPLP1, CLIC6, NAP1L4, CPB2, PLG, CPSF1, OAF, PPP1R3E, APOC4, NIF3L1, PRDX2, CD14, GNAI2, LOXL3, RETN, MYL3, KPNA4, TPP2, LGALSL, TXNDC5, ITGA6, ACP5, PDCD10, APOA4, CLIP2, TPT1, LOC102723407, C3orf85, PLA2G7, ACTR2, CHID1, EPB42, FCN1, STXBP3, NFKB1, NUCB2, ASL, S100A9, PSMC3, CTSD, MRC2, LTF, EFNB3, LIMS1, TTC21B, TGFBI, GP6, EIF3K, VCAM1, NPTX2, CTSF, MGP, APOC1, SAA4, FAT2, LRRC47, RAB3GAP1, TUBG1, PPIA, RIC8A, TFAP2C, NUCB1, KITLG, LIMA1, ADGRG6, HK1, CD151, HEXB, GDI1, H1-3, PFN1, ALDH9A1, APP, DYTN, LCAT, PTPN12, EXT2, COL6A1, HINT1, CD36, GZMM, SERPINB1, HARS2, EIF3M, CEP44, CS, IPO5, TNIP1, PIK3IP1, PSMD8, MROH5, F11R, PKP1, LMAN2, RILPL2, CD2AP, ATP5PO, GLUD2, DDI2, PPP1R15A, AP1S1, OGDH, PGLYRP2, CAP1, DPP4
Column: Supplementaryfile3.xlsx-Sheet2_Specific_DEPs_list-Unnamed_9

Genes (249): F10, TUBA3E, CRELD2, EGF, RAP1GDS1, CHMP6, RABGGTA, LRP1, GPC1, PKIA, APOBR, ADAM17, MYO15A, YWHAG, ALG9, PGLS, HNRNPK, STAT3, CEMIP, CDA, MFAP5, NASP, COL1A1, STXBP5, LSP1, SLC25A5, HMGB2, YWHAQ, PACSIN2, MYH2, ANG, ITIH3, PAPPA, LAMTOR1, MFAP2, SVEP1, ACTN4, CHMP5, TUBB6, BLVRB, PON1, P4HB, TNN, CAPN2, UQCRH, ADA2, PDLIM7, VPS26B, CD93, ATP6V1E1, COX7A2, ATP2A3, ASAH1, QPCT, HDGF, RBP4, RNF130, GSPT2, NUDT2, HSPA8, FAT1, VDAC2, CRLF3, PRKAR2B, NME3, LYN, PLP2, SPON1, FGFR4, NUTF2, PAIP1, ACTN1, EMC2, RELN, HPX, CPN1, TRHDE, ABCF1, PF4V1, CYP2C18, CSF1, GARS1, CDH11, RHEB, STAT5B, YWHAE, RNASE6, CSNK2A2, HAPLN1, LAMB1, HSPA6, LCN2, ADIPOQ, HPR, RHOC, PLXDC2, ADAMTSL2, GNB4, IPO7, ICAM3, PACS1, TXNDC15, HBB, MMP2, HLA-C, ADGRA3, C4BPA, NELL2, FBLN2, ADISSP, CDH15, YWHAZ, STIM1, NID2, PCDH18, ABHD10, IGFBP5, CAND1, NRP1, MANF, MTTP, MYO18A, APRT, PF4, TGFBR3, HBA1, METRNL, SLPI, LTA4H, TUBA1C, ENDOD1, ATG3, CDH2, HYI, NCAM1, PRG2, TGOLN2, CSNK2A1, PRXL2B, PRAP1, PRG3, RPIA, GBA1, EMILIN1, PDLIM5, RWDD1, TUBA4A, CPE, PSMD6, NOTCH2, FCN2, NUDT5, EPX, PGK1, TUBB4B, FBN1, EFEMP1, CGREF1, IGFBP3, DSG2, FGFR1OP2, PDIA6, MORC1, CLASP2, RNASE2, PMEL, PEPD, BCHE, OLFM2, CDH17, KALRN, SEZ6L, ADH1B, CDH23, TMEM238, SPON2, CFHR1, PPM1F, MINPP1, FGFR1, VDAC1, MGLL, PPP1R9B, CIRBP, C3, DBN1, GM2A, IMPDH2, CHST3, NUP188, LECT2, CDC42BPB, PPP1R2, DTD1, PRTN3, PLOD3, TFRC, CLTC, SEZ6L2, CXCL12, COPS8, RAB6A, VPS26A, HBD, TNFRSF10C, SPP1, PRUNE2, TTC1, TUBA8, DSC2, VSIG4, DAG1, ALOX12, OGN, BCL2L13, CZIB, ARF4, WARS1, MAN1A1, FST, AMBP, APEH, FH, MBL2, AP3M1, RAB6B, CANX, IGFBP7, PLXNB1, RALB, NPNT, PGRMC1, PON2, PCDH17, ACTN2, CAST, C6orf120, F8, ARF3, MFGE8, VLDLR, YWHAB, SIRT2, PLA2G12B, IL7R, PKHD1L1, TUBA4B, ARL8B, SPARCL1
Column: Supplementaryfile3.xlsx-Sheet2_Specific_DEPs_list-Unnamed_17

Genes (15): CCR9, KLF1, PAX5, NR1I2, FGF9, IL10, RHAG, CXCR5, SDHD, CYP3A4, ACTG1, TNFRSF13C, PPIA, GATA2, IGLL1
Column: Supplementaryfile3.xlsx-Sheet8_AUC_values_for_DEGs-QDBS_syndrome

Genes (15): PGK1, EEF1A1, PSMC5, HSPA8, ATP1A2, SKP1, CALML3, CYCS, ASPM, SUMO2, TSHR, PRKG1, MMP9, SNAI1, HNRNPA1
Column: Supplementaryfile3.xlsx-Sheet8_AUC_values_for_DEGs-YDBS_syndrome

Genes (14): GYPA, FN1, KRT18, PIK3R2, FCGR1A, ISG15, PDCD1LG2, HMMR, GAPDH, CXCL10, KCNMA1, TJP1, CNGB1, WDR31
Column: Supplementaryfile3.xlsx-Sheet8_AUC_values_for_DEGs-YDBSFR_syndrome

Genes (17): MDH2, THBS1, SOD2, HSPE1, COX5A, CASP3, FGA, ATP5PF, ATP5PD, VWF, FGG, COX5B, FN1, MMP3, H3C1, F13A1, FGB
Column: Supplementaryfile3.xlsx-Sheet9_AUC_values_for_DEPs-QDBS_syndrome

Genes (8): APOA4, APP, GNAI2, APOA2, PLTP, PLA2G7, MYH9, LIPC
Column: Supplementaryfile3.xlsx-Sheet9_AUC_values_for_DEPs-YDBS_syndrome

Genes (11): CLTC, C3, EGF, MMP2, PGK1, VDAC1, TUBA1C, YWHAB, FH, TUBB4B, HSPA8
Column: Supplementaryfile3.xlsx-Sheet9_AUC_values_for_DEPs-YDBSFR_syndrome

Paper: PMC12337011
